Gene lists read by software from the paper's tables and supplementary files (Rummagene). Names were converted to human gene symbols, whatever the organism studied; row order is not kept.

Genes (23): ABHD14B ADH1C ARHGDIB ATP6V0E1 BAX COXFA4L3 EEF1G FBP1 GLUL HSD17B12 IFITM2 ITM2B LEFTY1 NIPSNAP2 NPC2 PPP1R1B PYCARD RPL34 RPL5 SLPI SOD3 TP53I3 ZFP36L1
Column: Table1.docx-0-Genes_133

Genes (22): AKR1C3 APEX1 ASCL2 CXCL16 DNPH1 EPHX2 GRN GSTK1 MT-ND1 MT-ND3 MT-ND4 PABPC1 PNRC1 QPCT RPS4Y1 SCG5 TMEM14C TMEM176A TMEM176B TMEM219 UGT2B17 UQCRC2
Column: Table1.docx-0-Genes_133_1

Genes (22): ARL6IP5 ARPC1B ATRAID CAT CTSB CTSH GABARAPL2 IGFBP4 IMPDH2 MT-CO1 MT-ND2 PIGR PSAP RNASE1 RPS27L RSL1D1 SELENBP1 SH3YL1 SLC40A1 TMEM59 TRAPPC6A ZG16B
Column: Table1.docx-0-Genes_133_2

Genes (21): ARPC2 BBX CCNI CMBL DALRD3 GPX1 GSTM3 LCN2 LITAF MAGED2 MARCKSL1 MT-CO2 PDZK1IP1 PLBD1 PMPCB PRDX5 RAB1A RPL9 ST13 STXBP6 TXNIP
Column: Table1.docx-0-Genes_133_3

Genes (21): ATP1A1 CYB5A ECH1 EEF1A1 GMPR GPR160 ID1 IGBP1 LRATD1 LYZ MMP7 MT-CO3 MT-CYB MUC12 NOP53 PNKD RPS3A SYNGR2 TCN1 VSIG2 ZFP36L2
Column: Table1.docx-0-Genes_133_4

Genes (22): BRK1 CAPN12 CD44 CHCHD10 CHMP3 CKB CLDN2 CMPK1 COMMD6 CREG1 EIF3F EIF3L EIF4A2 FAM3D FCGRT FXYD5 HMGCS2 ITM2C LAPTM4A OLFM4 RPL22 SNX7
Column: Table1.docx-0-Genes_133_5

Paper: PMC12436427
